Paper: PMC11552344
Source: Rummagene, which extracts columns of genes from supplementary tables. Genes are given as human symbols even where the study used another organism, and not in the table's order.

Column: 10020_2024_975_MOESM5_ESM.docx-0-Indicator
Genes (9): GAPDH, FUNDC1, ATG7, CD36, PCNA, PINK1, UCP2, ULK1, MAP1LC3A
